Source: Rummagene, which extracts columns of genes from supplementary tables. Genes are given as human symbols even where the study used another organism, and not in the table's order.

Genes (8): TLR10 TLR2 TLR3 TLR4 TLR5 TLR7 TLR8 TLR9
Column: fimmu-13-843891.nxml--TLRs
Caption: Hitherto, 11 TLRs have been found in humans ( **Table 1**)  Characteristics of TLRsTLR1 (with TLR2)TLR2TLR3TLR4TLR5TLR6 (with TLR2)TLR7TLR8TLR9TLR10

Paper: PMC9062100
